Paper: PMC9183217
Gene lists read by software from the paper's tables and supplementary files (Rummagene). Names were converted to human gene symbols, whatever the organism studied; row order is not kept.

Column: v1.xml-Table_1-Gene
Genes (12): UCP2, SCARB1, MERTK, PHACTR1, LRP1, MFGE8, GAS6, SETDB2, PPARA, GPR132, SLC2A1, CD47
